Paper: PMC11956425
Gene lists read by software from the paper's tables and supplementary files (Rummagene). Names were converted to human gene symbols, whatever the organism studied; row order is not kept.

Column: 13062_2025_633_MOESM2_ESM.pdf-2-MOUSE
Genes (5): ATF4, GAPDH, RPL34, ATF6, CFTR
